Source: Rummagene, which extracts columns of genes from supplementary tables. Genes are given as human symbols even where the study used another organism, and not in the table's order.

Genes (1472): MACROH2A1, CTSK, TOMM40, NUP155, CERS6, RPA3, GAPDH, CYCS, RPS3A, NUF2, PPP1R14B, SPPL3, DIP2B, ABCB5, CCSER2, RPL8, NCAM2, RNGTT, LRR1, WFDC1, CKLF, RAB5IF, MIS18BP1, UBR5, RNF168, RNPS1, PRELID1, GULP1, TCOF1, DSN1, LDLR, ENO1, H4C3, DIP2C, NCAPG, DTYMK, YTHDF3, SMC3, RFC4, USP47, CD44, NSMCE2, ADGRG1, ATAD2, NAP1L1, TUBB6, UST, SCLT1, PLP2, AFG2A, LSM5, OXCT1, MBP, KIAA1328, DBF4, NUDT1, ANKRD44, MZT2B, ZKSCAN1, COX6A1, ERC1, COL5A2, TRPM1, SDK1, FSTL1, MRPL51, LRBA, MNS1, NDUFAB1, CUX1, STK39, CD9, TNRC6B, TOMM7, GPNMB, CD59, PTMA, CBR3, RABGAP1, DLGAP5, TUBG1, NEK1, VEGFB, CCDC171, NRIP1, BRI3, SASH1, PHLDA2, SMC1A, BAZ1B, CRADD, CDCA3, GSK3B, TMPO, SPECC1L, CACYBP, PLSCR1, ADIPOR2, EXT1, ZWINT, SLC3A2, POLR3K, RPL18, ADK, FOSB, POLD3, DCTN3, SLC25A5, TOP2A, ARMC9, DDX39A, RBFOX2, FBXL20, GSTP1, MT-ND2, PDXDC1, MME, PTPN14, PUM1, KAT2B, FOS, MPPED2, RHOBTB3, AHRR, CSNK1A1, UBE2C, H1-5, FDPS, FRS2, CNIH4, PARP2, KNL1, RBM8A, KIDINS220, NAP1L4, ARHGAP5, AKAP13, RSF1, RPS15, LMNB2, IL24, SUMF1, CHD9, CDH19, BBS5, PSRC1, ATP6V1F, DUT, PTBP2, ATRNL1, ANK2, SUZ12, ATP10A, GLS, GMPPB, MBNL1, FXYD5, PNRC1, RPL39, UTY, BIRC5, RAD23A, CENPN, EIF4A1, CALU, MT-CO3, TECR, E2F1, IKBIP, PTTG1IP, LONP2, PDCD5, GNB2, UBA2, B2M, VPS28, CDCA4, FANCC, CHCHD2, NUP58, PELI1, ATP6V0A1, PBK, DONSON, PRKACB, ATP5F1E, MANF, FARP1, TOMM6, BABAM2, SYT14, SDF2L1, MYO10, UPP1, TRIM44, TEDC1, ARHGAP42, PYCARD, GNG5, HNRNPA3, KIF14, KDM4C, TPRKB, TLE1, SMC5, PRIM1, TUBA1C, DNAJC9, G2E3, CA8, ESCO2, COMMD4, PHLPP1, FYN, KCNQ5, ATXN1, PARP1, NUP153, FNIP1, PRR11, PRKN, PRC1, STIL, GRK3, TMEM117, KIF15, EPHX1, FGD4, ARHGAP11A, CHEK1, PCNX1, LATS2, KLF12, RICTOR, FAM222B, ERH, ACTN1, COL11A1, MCC, TNIK, SAP30, DDX46, ANKRD11, PTCH1, EMP3, CEP55, TSPAN10, RNASEH2B, RPS15A, TFDP1, ATE1, MMS22L, AHNAK, TMEM132D, KPNA2, MCM4, ITPKB, TOPBP1, FBXO5, SPTAN1, ARID2, PARK7, CERT1, NAV1, ST6GALNAC3, CDKN2D, PFN1, TMEM135, MIB1, ZBTB20, FN1, GRN, HSPA8, VAT1, TRIM63, LRP12, DLGAP1, RAB27A, MT-ATP8, CENPX, EEF1A1, PHIP, ORC6, ZGRF1, FTH1, PRKCA, IVNS1ABP, CHAF1A, CTDSPL2, AP2S1, TUBB, RRM2, CENPM, GALNTL6, RRM1, PSMB2, DIS3L2, LRMDA, FABP5, MDH2, RAD51C, FARP2, VPS29, MYL12B, RHOC, TEAD1, BLM, PCNT, H2AZ1, PSMD8, CEP128, AURKA, ACAT2, TTC28, R3HDM2, GINS1, DISC1, MRPL18, FNIP2, UVRAG, MELK, GAS2L3, RECQL, FRYL, SHCBP1, TRAK2, SPIDR, LDHA, DGKH, ROBO2, RGS20, BIRC6, CHCHD6, ANKHD1, ANO4, EIF4G3, HDAC9, PKM, DYNLRB1, XPO1, CUTA, HERC1, CRACD, ITGB3BP, MAGI1, GTF2F2, SLC25A13, HELLS, CCNF, CTNND1, RPS5, CCDC91, H2AX, SPTBN1, LY6E, DYM, YWHAQ, RSRC1, MT-ND5, ADI1, MT-ND3, HSPE1, TMCC1, ESCO1, ELOB, MT-ND4L, TMEM258, VRK1, SAC3D1, SOX6, HMGN1, OSBPL10, VPS8, PPFIBP1, P2RX7, ZCCHC7, CTSD, SRSF10, NFATC2, NLK, SRP14, KMT2E, EBP, KAT6B, CENPH, WAC, ZEB2, PHF21A, INCENP, DIAPH2, TUBA1A, CARMIL1, ARHGAP32, QPCT, TMEM160, ATP6V1A, RAD51B, CENPP, UTRN, ILF2, SLC43A3, RNASEK, RAD51, MACF1, KPNB1, PSMB1, FRMD5, SLC25A3, MMP24OS, GMNN, H1-3, NHP2, NEK2, HMGB2, NRP2, FTL, BRIP1, SIVA1, RASSF8, RPP25, VKORC1, TSC22D1, RPL10A, CCDC34, SAMD4A, ATP5MK, CRYL1, HDAC4, PBRM1, BTRC, TBCK, TANC2, UBE2M, PANK2, UBL5, KMT2C, TESK2, TAOK1, TANC1, SCMH1, ACTB, GLI3, UBE2E2, RFC2, CHCHD10, RTTN, NBAS, JUN, RPS13, MSH2, PDE10A, ALCAM, PARD3B, ZNF106, ABCA5, UQCRFS1, QTMAN, NEO1, TAF4B, CPEB4, FBXL17, MYO9A, POLA2, PLK1, NEDD4L, PARVA, PA2G4, CDC45, SNX9, H2AC12, CCT5, TTF2, FBXW7, RACGAP1, BRAF, TRIB2, VEPH1, CALM1, RB1CC1, CMSS1, UBE2N, FKBP8, USP1, FAM111B, ARPC1A, COMMD10, TMEM204, IGSF11, KCNH1, MKI67, LIMA1, NUP62, ANO6, ARHGAP11B, CLIC1, TRAF3, SENP6, EPS15, CCNA2, STXBP5, EVI5, RBBP8, CSTB, RMI1, N4BP2L2, ARSG, ASAP1, POC1A, HNRNPC, NAPA, TSEN34, KIT, SEMA5A, LCORL, DYNLL1, PTTG1, CHCHD3, DNAAF9, PRDX1, DEK, CCDC88A, PPM1H, SLF1, FNDC3B, JAZF1, ATP6V1G1, CKS1B, CASP8AP2, BRD10, CALM2, IGF1R, HMGB3, NRG3, CDK5RAP2, SUGCT, TAOK3, CSE1L, MAP4K3, MBNL2, PTGES3, PGK1, ZFP91, NHSL1, ATP5MF, HDGF, MRPL12, NTMT1, ZSWIM6, CDC42BPA, NME4, PIN1, KIF18B, ANP32E, LRRC59, MAP4K4, GABARAP, SLF2, MTHFD1, POP7, EHMT1, CACNA2D1, MAGI2, WDFY3, RPL22L1, FBXO11, MTSS1, ST8SIA6, ITCH, NUDC, TTLL5, DST, CEMIP2, MAF1, VWA8, ARL15, TUBB4B, SPAG9, ULK4, ETV6, RPL41, SUMO2, USP6NL, MCM7, TULP4, DHFR, MED13L, NSD2, PRKCE, PRDM7, RALGPS2, CDYL, LGALS3, CIT, ANKRD12, SNRPE, MT-ND4, WDR76, MXI1, WDPCP, PPP1R12B, COX6B1, LDLRAD3, NCOA2, RNF130, RFC1, RORA, PSMB3, FEN1, MACROD2, PTEN, STX7, STMN1, PHF19, CDKN3, VTI1A, ASAP2, DLG1, CREBRF, SLC25A39, NCAPD2, TMA7, CENPW, UBL3, ELF2, MSI2, OSBPL9, NDUFC2, SSNA1, CPAP, H1-2, ZNF644, MRE11, ACP5, DMXL2, PHB2, ARL6IP1, SND1, WWC2, CYC1, PIBF1, SF3B2, COG5, IFI27L2, VPS13B, PYURF, FAM111A, GRIK2, ITGAE, AUP1, ARID1B, FAM193A, ROCK2, CCNB2, ECT2, CCND1, RPS27, H2AZ2, RANBP10, PDS5B, MIF, ANP32B, NDC80, PRDX2, TRAPPC9, MLLT3, POLQ, LARGE1, UBE2T, RPL36, USP9Y, BRCA2, ATP6V0C, AFF3, HMGN2, CEP112, HSPB1, NBEAL1, TRPM7, CDK4, TUBGCP3, TBC1D22A, COX7C, POLE3, MCMBP, ARHGAP10, SEC31A, CENPQ, EMP1, PGP, FRMD4A, PRUNE2, PRKG1, GPR158, SRSF2, SMG6, FMN1, HNRNPF, FUT8, TCF12, SPRED1, NFIA, RFC5, SRSF7, ANKIB1, GINS2, MLLT10, MRPL17, LONRF1, NCS1, PPP3R1, CPQ, RFX7, VPS53, TMEM106C, NOP56, OSBPL8, TRMT9B, INPP4B, CBLB, TTC3, SCFD2, BTBD9, YEATS4, POLR2K, SERF2, CDC6, C1QBP, CENPA, HSBP1, TMTC2, IMPA2, RPL28, NDUFA1, EZH2, BICC1, TBL1XR1, AHCYL2, KIF5B, SRM, EXOSC8, BCL2, CDK6, CENPE, SSR4, CCT6A, RNF187, ACTG1, LIG1, POLE2, BCAS3, COX5A, DENND4A, RPS12, KDM6A, HYCC1, TNKS, SAT1, CFL1, RDX, HMGB1, DOCK10, SLC25A11, UHRF1, FBXL7, RPP30, BCLAF1, NOP10, RPA2, SGO2, ANKS1A, NCAPH, NUFIP2, BTF3, POLR2E, ABI1, EXOSC9, FANCI, PDSS2, NAV2, TRIO, H1-1, NASP, ZNF704, KRTCAP2, MID1, DNMT1, BANF1, HDAC2, EEF1G, EDF1, CTSA, JPT1, PAM, OAZ1, APOE, SOD1, BICD1, USP32, NCAPG2, MRPL44, POLA1, ZFAND3, EDNRB, SPCS1, RFX3, CENPK, FHOD3, BHLHE41, DPP4, RNH1, CNTLN, SCAPER, NFAT5, SRP9, SIK3, ASH1L, HMBOX1, MCM10, RPS28, PTPRK, SSU72, NCOA3, TACC3, NDUFB2, RPL36A, ARB2A, PKP4, ATF7IP, FARS2, HNRNPDL, HNRNPAB, HSPD1, GOLGB1, PRDM2, MEF2C, GTSE1, GDF15, MLF2, PAN3, CCSER1, FTO, LDHB, LHFPL6, CKAP2, GSTCD, PDE8A, LRCH3, SUB1, SGCD, H1-4, CACNA1A, MASTL, SPCS2, PPP3CA, CDK1, PTPRM, PLXNC1, PARPBP, CHKA, MIS18A, MPDZ, SYNGR1, RPL39L, ATP5F1D, COPS3, PSIP1, RPL23A, LIN52, SYNE2, ZC3H12C, CEP78, SMYD3, RPL32, MDGA2, RAPGEF2, PPIH, ASCC3, PSD3, EXO1, RBPMS, REEP4, SNX25, ANKRD17, PIK3C2A, GTF2I, GALNT3, KIF13A, RANBP1, SREBF2, SLC35D4, ADAM10, RAPH1, MAML3, S100A11, ARID5B, RAB32, ATAD5, CABLES1, ABL2, SLFN5, ZFHX3, ROBO1, PIP4K2A, BUB1B, CAMKMT, ALDH1L2, MTHFD1L, EGLN3, WWTR1, ELF1, RASSF3, PFDN5, ATM, EPS8, RPS21, ICMT, ACAP2, COPE, ARHGDIA, PAG1, STRN3, LTAP1, CDC25C, ANLN, SYNE1, TMTC1, CDH1, LSM4, MXD4, ANKRD28, TRMT112, MYCBP2, PEAK1, IMMP2L, SSBP1, G3BP1, CLIC4, FAF1, TNRC6A, TROAP, SLC2A13, IFRD1, RFC3, GNAQ, LEF1, TUBA1B, UBR7, COPRS, SOS1, PPIA, GTF2A2, EIF3F, RAN, ZFYVE16, NME2, DAAM1, PHACTR4, SEMA6A, HMGA1, REV3L, LPP, ERBIN, HELZ, LINGO2, PHPT1, AUTS2, EPC1, PKMYT1, ZNF148, BRCA1, UBE2I, PSMD2, QDPR, UBE4B, RPS19, KIF11, ATP5MC3, OSBPL1A, TFAP2A, RAD21, STAM, SERINC5, CREBBP, TPX2, TCF19, BNC2, FANCD2, H3-3A, DMXL1, HAT1, DYRK1A, RASAL2, MITF, NACA, HJURP, CDCA5, BUB1, KDM2A, RBL1, GGCT, DDB2, KIF1B, PPM1G, ATP5F1B, RPL14, RTKN2, SLC23A2, SRSF9, ACACA, MTFP1, PSMA7, PSMB5, DCT, SRSF3, MRPS12, DAD1, SNU13, ALYREF, UACA, STAG1, SBF2, CAMK2D, RPL5, SAE1, RAB38, KIFC1, NCAPH2, ETS1, GPRIN3, SH3BGRL3, PGAM1, NT5DC2, ZNF652, MCM6, NUMB, WDFY1, RBBP7, NDUFS7, CCNB1, MYO1D, BUB3, RACK1, FNDC3A, HMCN1, TRIM2, LSM3, PSMC3IP, LGALS1, SPIRE1, NUCKS1, HS2ST1, PRDX5, PUM2, BSG, SLC25A6, E2F7, TPI1, ZMYND8, DIAPH3, TMEM131, RBMS1, KMT5B, NCOA1, BTG3, MBD5, MAPK8, PRDX4, PRKD1, CST3, TALDO1, SNRPB, MORC3, MFSD12, PLEKHA5, WDR7, RPL18A, NDUFB7, MRPL37, PKD2, CIP2A, IGF2BP3, SACK1D, ADD3, RALGAPA1, CKAP2L, WEE1, CTNNB1, FBXO32, RBM6, LMNB1, CBX5, ZMYM2, BCL2L12, ANO10, TYR, EPHA5, PIMREG, UBE2S, PCCA, DOCK7, COX6C, NARS2, GAB2, RABAC1, ARHGAP24, CDC20, ATP5PO, BMPR2, PPP1R12A, LRCH1, ST3GAL3, CLEC11A, EXOC6B, AP3B1, PRELID2, SSH2, NICOL1, DYNC2H1, RPL7A, TBC1D5, UBB, HDAC8, HNRNPD, CENPU, EMP2, AGAP1, NFIB, PLP1, MT-CO2, CHST11, CRY1, NEK7, POMP, ATP9B, TIMM13, H2AJ, DOCK4, CMC2, CDK2AP1, ASPM, TPR, AKT1, CYTH3, HAUS8, DOCK1, CHSY3, YAP1, KIF23, PAICS, SGO1, USP34, MRTFA, GMPS, EIF3G, JARID2, WDHD1, PICALM, PMEL, GPN3, SHMT1, NDUFS3, MKLN1, PSMD14, CDKAL1, ATXN7L1, CDCA7L, CEP152, MARCKSL1, MYL6, C10orf90, SRGAP1, ZNF609, HMG20B, TRIP12, CSTPP1, ST3GAL6, SESTD1, FAU, TTK, STOML2, RAC1, FUS, CKS2, YWHAH, CARHSP1, PCLAF, MYO16, GCNT2, DCLK1, LSM2, SORCS1, ARIH1, R3HCC1L, SUPT3H, WWOX, NAV3, CAMSAP2, PHGDH, PPM1L, USP48, SLBP, MT-ND6, RPS6KA5, TRA2A, MCM3, TENM3, AURKAIP1, PTK2, MAGED2, OCA2, INVS, DTL, HERC4, BBS9, H2AC6, FOXN2, PCNA, NEIL3, KNSTRN, CYBA, SIK2, DLL3, RIOK3, BARD1, CYP27A1, IRS2, CDCA8, HNRNPA2B1, TUBB2A, TYMS, LYST, NAE1, RPL23, SERPINF1, SSRP1, CKAP5, PLTP, FOXM1, SRPK2, FRY, RBMS3, PSMA2, TK1, CFAP61, RPS3, TASP1, TEX30, GPX4, NBL1, CPEB2, PRIM2, TOMM5, DENND2B, SORBS1, MYO5A, HMMR, AURKB, ECM1, DENND5B, QKI, ATP6V0B, MAD2L1, ZNF407, STK3, SNRPG, BPTF, COP1, UBALD2, AMBRA1, KIF4A, NSG1, TXNRD1, RAD51AP1, ATRX, HSP90AA1, SDCBP, DSTYK, TENT2, TRIR, PTPRG, KIF22, SNRPD1, ACTL6A, NF1, SMCHD1, SPDL1, ATP2A2, FUBP1, EIF4EBP1, SOX4, MCM5, TMSB10, FKBP1A, RPS27L, RUFY3, SPC25, CCDC18, IL1RAPL1, CCT8, KANSL1, TUBB3, RFWD3, VCL, ARPC1B, POLR2L, SOX5, KIF2C, SFPQ, RMI2, FER, PHB1, WDR70, AFF4, UBE2H, PACSIN2, MSH6, ARPC3, FANCA, CD81, MYH10, MYO9B, SKA3, LMF2, NDUFB10, NINJ1, PSME2, H2AC20, HLA-A, JMJD1C, MAP4, AHI1, KIF18A, MAP3K20, PDE4D, MAPRE2, SLC4A7, PIK3CB, CD63, ADRM1, CDK2AP2, SUPT16H, XRCC5, MT-ATP6, POLE, DAPK1, BRIX1, SNRPC, DEPDC1B, SH3D19, MT-CO1, PDZRN3, ITFG1, PARD3, SNRPA1, CDCA2, GGH, BLTP1, CDC25B, USP9X, ASF1B, EIF1AX, SLC39A11, RPL12, ZNF367, LSAMP, R3HDM1, RPL29, FHIT, PRKCB, CHD6, RB1, WDR62, MZT1, MAN1A2, GLO1, GMPR, DYNC2I2, CELF2, H1-10, MYO1E, RAB5C, RBMX, SOCS6, GPAA1, PRKDC, COX8A, RABGAP1L, DENND1A, GAB1, GYPC, NLGN1, LSM8, ABR, RHEB, PSMC3, CTPS1, MGAT5, CENPF, RIF1, NUSAP1, KIF20B, PTPRJ, MTCH1, EHBP1, SMC2, KDM5B, PDE3B, HAUS6, ZC3H13, DHX9, NAA50, CLASP2, GADD45GIP1, RPTOR, STK32A, FOXN3, SRI, RERE, MYBL2, KLHL29, CCDC138, SMC4, FRMD4B, GSTO1, CLSPN, EXOC4, IFT25, MGST3, SNX29, CHD2, S100A1, PKNOX2, TUFM, PRKCH, AKT3, PSMC5, RPL19, APBB2, NES, NBEA, TAGLN2, MET, DCTPP1, HIPK2, RAPGEF6, TMEM97, DEPDC1, ZNF608, MPHOSPH9, PAX3, NCAPD3, GPATCH2, KNTC1, GUK1, IDH2, UBR3, AOPEP, CLASP1, SKA2, MYL12A, RPSA, RPS6KC1, CDT1, TECPR2, CADM1, SAP18, SEMA3C, PDS5A, PELI2, BAZ2B, ETNK1, GPHN
Column: pbio.3002776.s009.xlsx-Cluster_Markers_Fig1H-rowname; pbio.3002776.s009.xlsx-Cluster_Markers_Fig1H-gene; pbio.3002776.s011.xlsx-1H-rowname; pbio.3002776.s011.xlsx-1H-gene

Genes (590): RUNX3, HOXD11, HSF4, PRRX2, MLXIPL, ZNF211, ZNF75D, FOXD1, DRGX, FOXA1, TRPS1, ZBTB7C, TFAP2E, HOXC11, HES2, ESRRA, ZBTB32, MNT, BCL6, TGIF2, IRF6, ZNF582, ESX1, ZNF143, SPIB, HIC2, ONECUT3, SIX2, E2F2, NR4A1, CDX2, SP1, LBX2, YY2, ZBTB33, FOS, JUND, SOX8, RFX4, CTCFL, RARA, MYBL1, MYB, CDX4, NR3C2, NR1I3, ZNF324, IRF7, IRF4, TFEB, EGR1, HOXB5, ETV4, EGR3, ZNF274, RFX5, HOXB8, ZNF418, NR2F2, ZNF8, TBX15, HOXD8, POU3F2, BACH1, PHOX2B, MEIS3, PRDM9, ZNF784, ZBED1, CUX2, HOXC4, MYOG, NR2C2, ZNF76, SP2, HOXD10, ZNF93, IRF5, TBX5, ATF7, EN1, NFATC4, GBX2, NHLH2, VSX1, NFATC3, ZNF214, TWIST1, VENTX, RELB, SMAD3, BSX, HOXC13, PAX3, THRA, CREB1, TEAD4, DLX1, STAT1, FOXA2, ISL2, MAFA, PHOX2A, DUXA, EBF3, ZNF449, TBX2, ZFP42, ZBTB18, FOSL2, RORC, PITX2, SOX13, NFYC, MTF1, HES7, TBR1, TP53, DMRTA2, EOMES, ATF3, KLF1, MEF2B, HES1, LHX2, ZNF549, TFAP2C, SOHLH2, SRF, LMX1B, ZBTB7A, IRF8, HOXA4, ZIC1, HOXD4, ZNF652, ESR2, ZIC5, FOSL1, EMX2, KLF17, HOXC8, GCM1, NR2F6, PKNOX1, ELK4, TCF12, RFX2, SOX15, SREBF1, ZNF684, FOXC2, ZKSCAN3, ZSCAN31, TBX1, ZNF692, ETV1, TFCP2, MSX2, TEAD2, ONECUT2, CREB3L1, HOXA6, TGIF2LX, RXRG, HLF, VEZF1, HOXD3, DMRT3, NR4A2, FOXA3, GCM2, POU4F2, KLF10, SP8, NKX6-2, TGIF1, ZNF530, HOXA10, PBX3, TCFL5, RORA, HOXD9, SOX10, NOTO, MEOX1, SREBF2, EVX1, ZNF680, ZNF454, EGR2, POU3F3, VAX2, FIGLA, ASCL1, ZFP57, ZSCAN29, RAX2, HOXB2, DMRTA1, E2F4, OLIG2, CREB3L4, RARB, SP5, XBP1, ZNF701, TBX18, VAX1, GLIS2, LMX1A, FOXI1, ATF4, UNCX, EMX1, CLOCK, NR1D1, PITX1, CEBPG, SRY, RXRB, ZNF24, OTX2, SOX14, FOXK1, POU6F1, RARG, ETV2, SOX18, USF2, FOXO4, NFIL3, BCL6B, HNF1B, GATA4, MEF2C, OVOL1, SP4, TCF7L1, LHX6, TP73, ETV3, GATA5, FOXG1, HOXA1, E2F8, GRHL1, ATF6, FOXL1, MGA, PAX4, ZNF136, GSX2, EGR4, KLF13, USF1, FOXD2, MEF2D, ATF2, HOXC12, NRL, HNF4G, KLF11, ZBTB26, NR5A1, MAF, E2F6, RREB1, CUX1, NKX6-1, MEOX2, BARX2, TBX21, CEBPE, ZNF189, POU5F1, BACH2, ZEB1, SOX2, FOXP1, POU5F1B, GLIS3, RFX1, ZNF384, ESR1, TLX2, TBXT, NKX2-5, TFAP2B, IRF2, ZNF317, SOX12, PAX2, INSM1, POU4F3, CDX1, BHLHE41, MAFF, KLF7, REST, ARNT2, ZBED2, PKNOX2, PBX1, PRRX1, HMBOX1, RUNX2, FOXD3, MYOD1, KLF14, ELK1, NFYB, SIX1, ZNF768, GLI3, PLAGL2, ELF1, ZNF707, FOXO6, EN2, ZNF354A, GATA1, FOXK2, GATA6, OVOL2, ZNF460, FERD3L, FOXP2, GSC2, HNF4A, NKX6-3, TCF7, POU3F1, SNAI2, KLF9, ZSCAN4, MYBL2, ESRRB, MNX1, FOXF2, ONECUT1, MEIS1, ZNF257, HOXB3, ZBTB12, SCRT1, POU1F1, TFDP1, NR2C1, MAZ, MYC, RBPJ, OTX1, FOXE1, HAND2, VSX2, HOXA5, PROP1, NKX2-8, NHLH1, FLI1, BHLHA15, ELF4, KLF16, TP63, MYF5, GBX1, ETV7, PAX1, PDX1, ZNF574, PPARD, TFE3, ISX, DBP, ZNF16, OSR1, PAX9, PATZ1, RHOXF1, SNAI1, POU2F1, FOXB1, LHX5, CREB3, LBX1, ELF2, MSC, DPRX, SATB1, OSR2, ZNF740, ZBTB7B, EHF, ZNF708, MZF1, ZNF667, MIXL1, SNAI3, JUNB, TFAP4, SOX21, SOX4, KLF4, ZNF410, HOXB6, POU6F2, DMRTC2, CTCF, KLF5, ETV6, BARHL2, MEF2A, TCF3, THAP1, RFX3, E2F7, MEIS2, HOXB7, STAT3, SPIC, NFYA, FOXC1, SOX9, FOXP3, HOXB4, RAX, GFI1, ZNF320, KLF6, ZNF610, ETS2, SMAD2, ZNF281, KLF12, BHLHE40, ZNF528, JDP2, NR2F1, PAX6, EBF1, RFX7, TCF4, PPARG, SHOX, HNF1A, ZNF416, TBX19, NFIX, NFE2, THRB, LHX9, PAX5, HOXD12, ALX3, FEV, HOXA9, GABPA, SP3, NFIA, FOXN3, GLIS1, GMEB2, TCF7L2, HOXA2, IRF3, MYF6, TBP, SP9, GSC, IRF9, ZNF816, ELK3, TBX20, TEF, ZNF140, ZNF148, ZNF341, HSF1, BARHL1, ZNF417, CEBPB, ARGFX, NKX2-4, ZIM3, KLF3, SPDEF, ZNF85, ZNF669, PBX2, RELA, ATOH7, HESX1, EVX2, ERF, MITF, FOXH1, OLIG1, ZNF354C, NFIB, MXI1, ZFP14, HEY2, GATA2, BATF3, BHLHE22, ZNF382, PRDM1, ZNF135, NEUROD1, OLIG3, ELF3, ZBTB6, MAX, DUX4, JUN, KLF15, BHLHE23, NR1D2, REL, CEBPA, MAFK, NKX2-2, MYCN, LIN54, ZIC4, MLX, PLAG1, ETS1, CREM, TFAP2A, ZNF282, MSANTD3, ZKSCAN5, TCF21, HOXB13, HOXB9, NR6A1, NR3C1, NKX2-3, SCRT2, ZKSCAN1, NFKB2, POU2F3, HEY1, HOXC9, HES5, BNC2, CEBPD, HINFP, TEAD3, HOXC10, PITX3, POU2F2, HOXA7, PROX1, NEUROG1, ZBTB14, IKZF1, BATF, ZNF682, MSX1, BARX1, NEUROG2, TBX4, NFKB1, POU4F1, ZNF331, TFEC, E2F1, NR1I2, TBX3, ZNF263, GSX1, GRHL2, SMAD5, POU3F4, TEAD1, ZNF675, ETV5, HES6, DLX6, KLF2, HIF1A, TGIF2LY, ZNF343, RORB, HSF2, E2F3, NFIC
Column: pbio.3002776.s009.xlsx-DAR_Motifs-motif_name; pbio.3002776.s011.xlsx-5B-Unnamed_18

Genes (1327): GSTO1, GPC1, WARS1, TYMS, CISD1, CBR3, H2AJ, MKNK2, PBRM1, PDE4DIP, PTGES3, MCM4, GPX1, TNFSF10, SERBP1, MFGE8, SP110, PCMTD1, ZDHHC5, IFIT2, DVL3, FXYD3, PTCD3, ZFYVE16, PHGDH, PAK1IP1, RPA3, BOLA3, RPL11, FEN1, FXR1, CANX, NSD2, RPS14, VAV3, HSP90B1, RBBP7, APCDD1, NCAPH2, ILKAP, EIF3D, MYL12A, SETD6, PNRC1, KHK, TPPP3, HNRNPA1, KDM5B, ING2, PRC1, CBR1, BOP1, TLK2, H3-3B, RPUSD1, BCHE, RPS5, RUVBL2, KRT5, PLEKHA2, MRPL37, PHF11, UACA, SLC25A51, IP6K2, SRSF10, SFN, PMEL, RSRP1, TBC1D7, PGLS, IFIT3, SPTSSA, SERTAD1, HNRNPD, COL17A1, NDUFA9, BRWD1, LTB4R, C19orf33, HES1, PTN, DNAJA3, XPC, CDCA4, CPSF3, APOC1, MT2A, IFIT1, RPL18A, SELENOW, LONRF1, FAM111B, EXT2, APEX1, IPO5, MITF, FAM167B, MYO5A, ADD3, TAF1B, RIPOR2, TXNDC9, DIDO1, ENO2, IDH2, CDK2, REL, APOE, RNF7, OLA1, IMPDH2, CENPF, RARA, DDIT3, ITGB1, SDC4, RAB8A, GAR1, XPO1, INPP4B, FUS, MED21, IRF2BP2, ANXA2, DDX52, HSPA1A, TMSB10, DNPH1, CA14, LYPD3, MDM4, PLEKHA5, ISG15, LDHB, TUBB2A, PDLIM3, EIF3E, ANAPC11, RCCD1, HACD3, NME1, ABRACL, MCM7, SYF2, GGCT, POLD2, FERMT1, CYBA, ID1, PEDS1, TUBA4A, PPA1, TMEM167A, TPGS2, CDH1, RPL36A, SOX15, HLA-A, CEP41, CHMP5, ADAMTS1, RNF168, RALGPS2, USP32, PLIN2, RCAN3, SCD, RANBP3, S100A8, TSC22D3, DNAJA1, RPSA, DEK, CCT8, HSPA2, TRAPPC11, ITGAV, TMX4, GNG12, DUSP1, ZNF480, PTPRF, NHLRC3, TIA1, MT-ND4, EDN1, SPINT1, MEIS2, DUSP23, AHCY, HNRNPU, HSPD1, FOS, SEMA3C, IFI44, EIPR1, STAT2, OGFR, GPSM2, DCTPP1, IFIH1, BTG1, CITED2, BHLHE40, NUP93, NFKBIA, TSPAN14, ANKRD36, NMRAL1, VPS26A, TRIM47, NFATC2IP, SLC39A4, ADM, FRMD4B, PWWP2A, NOLC1, SOCS6, ACYP1, CACYBP, ARHGAP10, CDKN1A, FKBPL, CHAMP1, CHD2, MDN1, CD63, SLC38A2, PYCR1, ASNSD1, CENPU, SERPINB5, MIDN, RRP7A, DMKN, PHF14, PLEKHA1, IRX2, SPINT2, PKNOX1, FRMD4A, ARMC1, TPX2, CCT4, LRRC59, GPR143, DUSP2, PCSK2, RPL9, RHOBTB3, TMEM131, RPL7, SHFL, CHCHD3, UNG, RPLP2, S100A9, RPL26L1, NDRG2, CLSTN1, CDC73, CSPP1, GUF1, CNDP2, SYNE2, TFAP2C, RPS21, IFIT5, SF3B1, RBM3, BTG2, PDZD8, NES, TSLIG3C, SRSF2, RPL36, DUSP4, L1CAM, CCN1, KIN, GADD45A, MYH10, CWC25, SNRPB, MZT1, RPL6, IFFO2, CKS2, RPL13A, TDRD3, RBCK1, TXNIP, CD59, RPL35, PCLAF, DCBLD2, ARL5B, ADGRG1, EIF3A, KRT10, MZT2B, HNRNPDL, TRIM56, ABHD2, PAWR, CHD1, DHTKD1, MTHFD2, CCND1, RFC4, TLE4, MAP4K5, GATA3, MFAP1, SNCA, PLP1, BRIX1, TRIM44, HLTF, BBS5, RICTOR, TSN, ARGLU1, IFITM1, EIF2S1, POMP, RPL15, RPE, PLK2, INTS6, DDIT4, MX1, RPL22, P3H1, TOMM7, PTMA, RAB27A, RAB21, HNRNPA0, OPTN, SYNGR1, RPL23, GCSH, SPATA33, KMT2A, RPL7A, SPATS2L, DHX9, IFI27, EPB41L3, PTPN1, MX2, TFDP2, EIF1AX, UBC, ZFP36L2, PUM2, GPAT4, JUP, ERRFI1, DNAJC9, PSMB6, HTT, PPP1R15A, TAPBP, AAMP, TRPM1, EXPH5, ID2, H2AZ2, AIDA, NET1, TGIF1, MCM5, GSS, MFSD2A, TUBB2B, EPSTI1, BAZ1A, VRK1, ALDH16A1, NBL1, TIMP1, HELB, INSIG1, PRIM1, C1orf56, RGS10, RPSA2, DYNLT1, SPTAN1, RAB38, FABP7, NFATC3, DNAJC15, IGFBP3, SNRNP25, JUN, PNN, SNW1, TRA2A, ZNF354A, RPL30, ZC3H13, HLA-E, HEXIM1, PA2G4, PRELID1, FKBP10, ATAD2, HEXA, LARS1, PDCL, FKBP11, RPL18, TEX30, CDC50A, SSB, CDC45, ZNF394, RPS24, HADH, DOLK, TMA16, KATNAL1, STX7, EMP1, TCF7, TYRP1, ZNF503, DYNC1H1, MARCKSL1, MYO10, GRINA, CXADR, ECHDC2, DCT, TOMM20, TOB1, NUP88, PATJ, ETV5, CLDN4, MED8, TOPBP1, CRY1, PTGDS, AP1S2, PRDX4, RHOB, IFI6, LACTB, TPM4, RGS20, NOP53, RPS27, MIA3, GPATCH8, FBXO6, SRSF6, RPL21, POLR3K, ETS2, RPS8, RPL4, KLF5, IFT25, HMGN2, IMPA2, TAP1, PRKD3, PIGX, RTP4, RPL32, IFRD1, TOR1AIP2, SAMD4A, SDCBP, MT-CO2, RAB32, PARG, RPS9, CEP152, RPL38, ENO1, RPS6KA3, ENC1, LMTK3, SLFN5, CXCL14, KMT2C, TJP2, CTDSPL2, SMARCA5, LGALS1, DPH5, TYR, OCA2, SMIM30, MTF2, DSC3, DHX33, RPS15A, TOMM40, ABCC5, TCEAL7, SPIRE1, RPS27A, PDXDC1, GSTP1, TUFM, FGFR2, RPL39L, CETN3, HDAC5, CTSK, BHLHE41, SMC3, IMMT, MCM6, RPL39, ARIH1, ZEB2, TSNAX, DERA, CENPM, PCID2, DTYMK, TXN2, ZWILCH, TRPC4AP, RPS19, NAV2, CTSC, TENT5A, RPL26, RPL29, STAT3, RPLP0, NUP107, DDX6, GALNT3, SERPINE2, NFAT5, XAF1, ARID5B, DDX5, PDIA4, ARPC2, SWAP70, LY6D, NIN, PACS2, ORC6, WDR74, LDLR, SRSF3, WSB1, TM9SF2, YTHDC2, HLA-DPA1, MT-ND5, CALR, JAG1, LY6E, SRP68, GGH, BST2, E2F1, CBX5, MKKS, MCM2, MCOLN3, TIPIN, ANKRD26, CIPC, MSH6, HMG20B, NISCH, ZWINT, ZMAT2, NAA50, IER3, PLEKHH3, COIL, EPB41, CCT2, DPF2, YBX1, ZFP36, KCTD12, EIF2AK2, COMMD7, COPB2, KLF4, PARP9, KAT6A, RPS27L, BCL11A, SERPINB2, UQCC5, RPS25, TUBA1A, NUP37, ATRX, TRIM27, SORD, RHOC, KATNA1, TFAP2B, UBE2T, ZNF655, ACIN1, FARP1, RAF1, RIPK4, MORC3, RFC3, PLTP, HNRNPA2B1, RPA2, GPBP1, MIA, SLC1A3, MT-CO3, IFI44L, LUC7L3, NIPSNAP3A, NNT, CCNT2, ITPRIPL2, SDF2L1, BRD2, RAB11FIP1, MT-ND1, CEP72, JMJD6, JUNB, SLC25A4, PPP6R2, TP53I3, ADAT1, SMC4, HERPUD1, COPS4, PNPT1, GADD45G, RND3, ATAD5, ST3GAL1, FN3KRP, CEP57, GRWD1, DAAM1, CIAO3, HMGN1, HMGB1, TOB2, DHX58, TNKS2, AKAP8, HLA-F, ALG8, PSMB9, RPS17, IFI35, RRS1, CHAF1A, CRYL1, SLC25A25, SETD5, PDCD4, PRKDC, EPB41L2, RORA, CCT5, HSDL2, JARID2, PSME2, MT-ND2, HEATR1, RPL12, TIMP2, KANK2, GADD45B, P2RX7, TMPO, TRAPPC1, KLHL24, ANXA8L1, PPP1R10, FOSB, TBX3, H2AX, SLBP, STEAP1, POLA2, NOP56, POLI, SGCD, PAMR1, LNP1, BAG3, EEF2, NFIA, SHPRH, TRIM37, FABP5, ING1, PDLIM5, PIK3CB, CCDC50, RHOV, KHDRBS1, PPFIBP1, ZNF106, RPLP1, DYNC2I2, KLF10, MYC, RPL37, BOC, CRYAB, RPS4Y1, PLEKHA4, CD47, FEM1B, RPL5, NAPA, RETSAT, IRAK4, GCDH, NRP2, HLA-B, EIF4A2, FEZ1, RPL41, USP18, CDCA7L, KNOP1, VAMP5, ANKRD17, MT-ATP6, GART, MEF2A, CLK1, CCNL1, RPA1, OGFOD1, IFITM2, DUSP11, EGR1, ZNF518B, ATP6V0E2, DNAJB1, UBA2, INTS15, RPS16, RPL3, PSAT1, KDM6B, SERPINF1, GBE1, FSTL1, S100A10, RESF1, HMGA1, PAG1, ZFP36L1, QPRT, KLF6, EIF2B3, UBB, PSMB5, HSP90AB1, SP100, MCMBP, PHPT1, CPAP, USP1, ERBB3, RPL8, ADRB2, FAM8A1, ARID4A, CTSD, NUCB2, TPP1, ADAR, DUSP6, HES6, SCARB1, SPAG9, GTF2H2, TTF2, PTTG1, FAHD2A, ISY1, TUBA1B, ARID4B, PAICS, POLDIP2, UBE2G1, QPCT, CENPH, NOP58, TMEM97, LAMA3, FBXO32, KDELR3, WRAP53, RPS13, GRN, RNASEH2A, ANKRD44, NUSAP1, NCOA7, AKR7A2, EI24, UGDH, PSMB8, DTD1, TIMELESS, FSAF1, RACK1, SELENOP, BBC3, TAOK1, HMGB3, MAST4, LAMB3, OAS1, SIGMAR1, ZNF576, STMN1, RBM26, MT-CYB, DSG1, ACTB, BICD1, PARP14, TARS1, PSME1, MTREX, TAF4B, IARS1, DENND2C, SLC1A5, CDK17, CD320, CCT3, APLP2, TRIM69, FRZB, GBF1, ANLN, MAL, CDT1, CCDC137, RPL31, PPIB, CCL27, ISCA2, SOX4, MPDU1, CFAP20, TMOD3, UBA52, TUBB4B, PUS7, BEX3, CPVL, EMP2, ATOSA, SLC25A6, LAMTOR1, HSPA5, RNASEH2B, DUT, TMEM14B, C1QBP, KRT15, MT-CO1, STIP1, AHNAK2, LAD1, PRKAR1A, EEF1B2, TSPO, HNRNPH1, SMC5, DBI, WEE1, MSC, NCAPG2, ATG12, FBXW7, NAXE, ILK, MPDZ, MSH2, PARK7, SGK1, KDM2A, MSN, AHSA1, RPL35A, LPL, HNRNPA3, HSPB2, CENPK, TSC22D1, CLSPN, RARRES2, PPP6R3, IFI16, BCL2, CCDC167, PRPF39, TKT, S100A1, CDC6, RANBP1, EFNA1, NUFIP2, NTRK2, RFC2, HNRNPM, MKI67, KLK11, MFSD12, SLC25A36, GOLGB1, EPRS1, RPL24, MGST2, RPL19, KCNE4, HELLS, SPARC, POSTN, NAA16, DNMT1, PHLDA2, SLC35B3, RPL14, AGTRAP, RGS12, KRT13, EPHB6, UCHL5, MAFF, AMD1, RPS28, PARVA, RBM25, EWSR1, GNB4, RANBP6, IER2, EML4, CASP3, DTL, SRRT, DSP, ZNF143, RPL34, FANCF, CAPG, CYB561A3, SYT8, CHD6, PDLIM1, RPL10A, PRKG2, TOP2B, TSPAN10, ANKS1B, GPR155, TCF19, DLC1, CLEC2B, DUSP12, GTPBP4, LAP3, TMEM160, MIS18A, HEY1, SLC2A1, SPTBN1, SPATS2, MAP4K4, CARHSP1, DCN, ARL4D, COL7A1, HAUS6, PIN1, LRCH4, IPMK, SPEN, NFIX, CCT6A, PLAAT3, NUPR1, ID3, PTPRZ1, MGP, LSM4, SERF2, CSTA, NR4A1, PNPLA8, RASSF8, MRPL32, ZBTB11, SCCPDH, KRT14, GMNN, HAT1, MON1B, DNAJB11, DDR2, STAT1, GAS2L3, THUMPD1, SRGAP1, DHFR, GGNBP2, B2M, LSM5, S100B, S100A16, RUVBL1, RNF213, TIMM17A, NSD1, CASP8AP2, C1orf122, PHIP, IRF1, VEGFA, CDH19, ZNHIT6, RPL10, PYCARD, PTBP1, TOP2A, CKLF, LGALS3BP, GTF2I, PLAT, CEBPD, TSPYL2, HSPA9, LMO4, CDS2, TIPARP, PFN2, PAXX, IGFBP7, ANKMY2, KRT1, NFYB, CTSB, ANXA1, RAN, PLSCR1, MYL6B, CRABP1, ACAT2, ACAA2, TTC39C, RNASEH2C, TMEM41A, CHSY1, STOML2, SRPK1, KRTDAP, DNAI3, REV3L, RPL23A, EMP3, SMARCA4, RPS3, SOX11, APOL6, ZFC3H1, IER5L, LGI3, TMSB4X, RCC1, TEDC2, PHB1, RPL13, DHX15, FSCN1, IL6ST, GTF2H5, ALDH3A2, WNK1, ITGA6, MAP4, TK1, NOA1, NPM1, AGPAT5, RPL28, DLST, PMP22, RPS23, PUS7L, RPS18, CST3, UBQLN2, CALD1, ISOC1, HDLBP, MAFB, BTF3, GMPR, ACOT7, ABL2, GSPT1, RAD51AP1, SFPQ, CTSZ, CYGB, CSTB, SF3B2, HNRNPR, POLE3, ZC3H12A, STAG2, RUNDC1, EXOSC8, NUP58, PSMC6, MYLIP, TGFB1I1, GSDMD, NAA15, LYRM2, ARL4A, RPS3A, YAP1, TYMP, MIMS2, HSP90AA1, LGALS3, MCM3, ACAD9, H2AZ1, SLTM, DHX36, AHCTF1, ETV3, C4orf33, SDC1, GINS2, COX19, GPNMB, VEPH1, FKBP14, PCNA, DST, STRAP, RLF, CYSLTR2, DBR1, RSL1D1, USP46, HOOK1, GNG5, KPNA2, MT-ND4L, ATP5MC2, SMARCC1, TANC1, SHISA5, CHD4, RPS2, ATF4, PMAIP1, HLA-C, TAP2, DNAJC13, EZH2, RPS15, NFKBIZ, SRSF7, ATF3, YJU2B, NT5C3A, SHMT1, USP48, ATP2B1, ORAI2, ARHGEF12, G3BP1, DKC1, CAMLG, GALNTL6, ANXA5, LIMD2, RPS4X, YARS2, BAZ1B, SLC7A8, TOPORS, AQP3, LUZP1, EHF, UBE2D3, MCF2L, MT-ND3, DAPK3, NDUFS2, IFITM3, FAR1, PPP1CC, TMEM70, NASP, S100A14, MCAM, MLANA, CREBRF, ATG2A, GNAI3, SINHCAF, HNRNPC, TRIM63, RBMX2, NR4A2, MORC4, LSM3, CDKN3, TCERG1, KLF3, FDPS, TRAF4, TOX4, GTF2H3, MYLK, SLC24A5, NACA, HMGB2, CEP170, MAD2L1, PRELP, EIF2S3, UBE2L6, RPL37A, IRF7, PSMC3IP, PERP, LIG1, ASPH, RBBP8, PDIA6, IL17RC, CENPW, SRM, PAFAH1B3, CKS1B, HERC6, MYO1B, OSBPL8, SART3, RPS6, MCL1, RNF34, NCKAP5L, KIF20B, SCARB2, NUDT1, SOCS3, REEP5, PKM, HSPA8, CAVIN3, S100A11, NR4A3, SCFD2, NUCLEOLIN, NEDD4L, TUBB1, PAQR4, APPL1, OSTM1, CHD1L, MLEC, ZNF217, SLC25A5, MPP1, DDOST, SLC43A3, JUND, DONSON, RPS7, MARK3, PSAP, TNPO1, CREB5, NOP14, HERC5, MTHFD1, RPS6KA5, ACTR2, TNRC6B, MRPL42, SNRNP40, TUBB, CD99, AVPI1, NPM3, PTRH2, SRP9, ZNF280D, TACSTD2, RERE, RPS10, THOC2, CSNK1A1, LPAR6, DZIP1
Column: pbio.3002776.s011.xlsx-S2B-rownames

Paper: PMC11364419 (part 1 of 2)
